Paper: PMC10323888
Gene lists read by software from the paper's tables and supplementary files (Rummagene). Names were converted to human gene symbols, whatever the organism studied; row order is not kept.

Column: MOL2-17-1356-s001.pdf-2-ICGC
Caption: min with the primary antibodies targeting PTK7, SERPINH1, LRRC15, SMA, FAP, and CD3 (Table **S1**)  Fig. S1. Determination of the prognostic threshold to split groups according to SALL4 expression in pancreatic ductal adenocarcinoma. Fig. S2. The landscape of mutations in pancreatic ductal adenocarcinoma according to SALL4 expression. Fig. S3. Validation of the phenotype of SALL4 expression in pancreatic ductal adenocarcinoma. Fig. S4. Validation of the SALL4 signature. Fig. S5. Molecular pathways and functionality of SALL4‐expressing fibroblasts. Fig. S6. Evaluation of stromal signature in immunochemistry. Table S1. Immunohistochemistry antibodies. Table S2. Characteristics of the selected publicly datasets. Table S3. Univariate analyses of different stemness‐related genes for overall survival in the ICGC cohort. Table S4. Patients' characteristics according to SALL4 expression (using the upper tertile cut‐off) for 259 patients with localized pancreatic carcinoma in the ICGC cohort. Table S5. Mutational profile according to SALL4 expression for patients with localized pancreatic carcinoma in the GSE85916 and TCGA cohorts. Table S6. List of correlated genes with SALL4 expression in the ICGC, GSE85916, and TCGA cohorts Table S7. Univariate analyses of different pathways for overall survival in the ICGC cohort  Click here for additional data file
Genes (37): TAOK1, MXRA5, COL5A2, ZNF827, NUAK1, N4BP2, DENR, COL11A1, CAMSAP2, LRRFIP1, MINDY2, FKBP14, PTK7, AEBP1, CHD8, IER5L, DCBLD1, DCHS1, UNC5B, COL8A1, PPFIBP1, EDNRA, LRRC15, KLHL28, GPX8, VGLL4, MMP14, NOTCH3, DRD4, ZNF532, KIRREL1, COL1A1, OSBPL5, SOX4, LPAR4, CHPF, ITGA11

Column: MOL2-17-1356-s001.pdf-3-ZNF669
Genes (31): HTRA1, TDRD1, NOX4, COL6A3, P3H3, ZNF773, ZNF600, TMEM158, SPOCD1, ERAP2, P3H1, WDFY1, KIAA1217, AGO2, ANGPT2, FCAR, PIGX, SLC38A7, MAGT1, THBS2, COL5A1, MFSD11, NUCKS1, CROCC, MMP11, PPEF1, ZSWIM4, ANTXR1, SERPINH1, SHROOM4, COL7A1

Column: MOL2-17-1356-s001.pdf-4-GLI3
Genes (32): QRFPR, TBL2, SOX11, NPR3, NCKAP5L, SGIP1, COL6A1, DLG4, SDHA, ZNF577, CTSB, ALPK2, MEIS3, XRCC2, MBTD1, ATXN3, ZNF148, HNRNPU, MRPS18C, IGFBP3, KANK4, CMKLR2, LPP, MRPS27, GDI1, BRD3, SRSF8, NHP2, TWIST1, ARL16, APIP, FZD2

Column: MOL2-17-1356-s001.pdf-5-MKI67IP
Genes (28): ALG14, RPS5, MOCS2, UBB, ATP5PF, ATP5F1A, RPL34, RPL36AL, RPL13A, RPL26, IMPA2, LYSMD2, EIF3F, IMMP2L, MRPL20, RPRD1A, COX7C, RPS15A, AHCY, VPS26C, NDUFB2, HSPA8, ZNG1E, ATP5PO, HINT1, CRADD, MRPL45, MCRIP2

Column: MOL2-17-1356-s001.pdf-6-MRPS33
Genes (18): SLC25A3, ACP1, PRDX3, RPS13, RPS2, SLC25A5, SMIM11, AUH, RPLP0, RPS4X, C1QBP, DPH5, RPL17, DCTPP1, ATP5PB, UQCRFS1, EEF1B2, MTMR12

Column: MOL2-17-1356-s001.pdf-7-TCGA
Genes (7): PTK7, RUNX1, TRIO, BTBD19, DVL3, COL11A1, FN1

Column: MOL2-17-1356-s001.pdf-8-SEMA4C
Genes (39): COL12A1, RAI14, CNIH3, MMP14, PLPP4, IGFL4, EPYC, DCBLD1, LRRC15, ADAMTS6, KIAA1217, ADAMTS14, RUNX2, SGIP1, COL10A1, MEX3A, PPFIBP1, INPPL1, SPOCD1, COL8A2, MICAL2, STAT2, GJB2, INTU, COL7A1, ITGA11, SLC24A2, POFUT2, ZNF532, THBS2, ARHGEF17, NCKAP5L, SHANK1, YEATS2, ADAMTS7, CTHRC1, NUAK1, KANK4, CLTCL1

Column: MOL2-17-1356-s001.pdf-9-MINDY2
Genes (39): CMTM3, MFAP2, NKD2, POSTN, MXRA5, KIF26B, LOXL2, MXRA8, NLGN2, BMP1, IRS1, HOXB3, HSD17B6, GPR176, ATXN1, MRC2, RAD51AP2, SSH1, COL5A1, CDH11, SLC6A1, ZCCHC14, NBPF9, FAT3, MEX3B, VGLL4, INHBA, AEBP1, ADAMTS12, PLEKHG2, CYTH3, SPOCK1, SOX11, NTM, NOTCH3, COL8A1, PHF21A, LOXL3, ANTXR1

Column: MOL2-17-1356-s001.pdf-10-RN7SKP296
Genes (41): UNC5B, NTMT2, PLXNA1, ZSWIM4, FNDC1, COL1A1, RFX8, HOOK3, ZNF469, TNFSF4, C1QTNF6, TANC2, MAPKBP1, PTPN14, SULF1, FZD7, COL24A1, SETD5, RASAL2, PPFIA4, ADAM12, FZD1, ARL4C, HOXB4, SYNGAP1, SCUBE3, MANBA, NKX3-2, FAP, PRSS53, RBMS2, NOX4, TIMP2, IGF1R, LIMS1, IGFL3, COL5A2, KIRREL1, DOCK1, SAMD4B, MAML2

Column: MOL2-17-1356-s001.pdf-11-USP32P3
Genes (41): TRIM59, ANOS1, RYK, ZNF496, APBA2, SYDE1, COL1A2, ICAM5, PIP4K2B, CTDSP2, IGFL2, SLC25A36, VCAN, KLK4, PIAS3, TENM4, COL6A3, PXDN, PHC1, MYH9, SLC12A4, C1QTNF3, AZIN2, PODNL1, DTX3, USP35, RTEL1, PCDH7, SMO, FARP1, UCN2, TMEM158, APBB2, TWIST1, CNN2, LATS2, RASA2, DLX5, ST8SIA2, CD276, BMP8A

Column: MOL2-17-1356-s001.pdf-12-MMP11
Genes (41): CTIF, DNAH17, TIMP3, SERPINH1, MPRIP, TBX19, TEAD3, HTRA1, NPR2, YPEL4, GPR68, NUMA1, EFS, ADAM19, LLGL1, KDM2A, WDR86, PRKAB2, UAP1L1, CRAMP1, GLIS1, EFEMP2, WTIP, PPEF1, SLC6A6, PLAU, GLI3, CSMD2, WNT2, HECW1, GLIS2, IGFBP3, FNDC3B, CYP27C1, FRMD6, PLOD2, MEIS3, ZNF512B, LAMB1, ZC2HC1A, WDR19

Column: MOL2-17-1356-s001.pdf-13-ADGRB2
Genes (37): TNS3, SH3PXD2B, KIF7, RNF144A, SCARF2, LEF1, KLF7, PLCG1, NAB2, ZNF281, FKBP9, PDGFC, VSNL1, SKI, EDNRA, CCDC93, LOXL1, TIA1, BCORL1, CCN4, AMZ1, PHF12, DCAF5, ISLR, RAB31, NBPF15, TAFA5, HOXB8, BICD2, ANKRD36, PRDM6, GALNS, DLG5, STK36, ITGB5, ASAP1, DNMT3A

Column: MOL2-17-1356-s001.pdf-14-TMEM200A
Genes (41): TMEM200B, WDR27, ZC3HAV1L, CHST11, PRPF40B, ST3GAL2, GTF3C1, PROSER3, ZMYM3, ARL10, GAN, CTSK, AMIGO2, XXYLT1, NBPF8, TET1, PKD1L2, CLASP1, SPECC1, ZFHX4, ZNF70, CMTM1, ISM1, FGD1, ALPK2, ANKH, RBFOX2, ROR2, ZNF827, BICD1, HIP1, ZNF23, DLGAP4, COL3A1, THBS3, FGF11, RASGRF2, SPSB1, TMEM200C, ZNF362, RAI1

Column: MOL2-17-1356-s001.pdf-15-DCHS1
Genes (42): CDKL5, WNT5A, NPHP3, FAM168A, SUPT7L, MTMR2, GGCX, PHLDB1, BGN, TGFB1I1, ZNF713, NXN, KCTD7, COL6A2, LSM11, NPC1, S100PBP, BCL9, CORIN, CPZ, DIP2C, KCND2, NKAIN4, TET3, SOX4, CEP170, VCL, PACS1, COL6A1, OLFML2A, SLC38A7, TAF6, ZFYVE1, SUSD6, SLC11A1, SYNC, ST6GAL2, FLNA, KERA, CD70, HOXB5, SMAD7

Column: MOL2-17-1356-s001.pdf-16-FIBIN
Genes (40): ZNF841, TP53BP1, SS18L1, SYNDIG1, PLEKHH2, IGLON5, SLC4A3, RUSC2, CERCAM, PRKD1, SULF2, KDM5B, EMILIN1, NCOR2, ZSWIM8, PXDNL, TRIM6, TSPAN9, XKR5, HPS3, EXOC7, STRA6, SRGAP2, ODF2L, SALL1, MYOF, ACAD11, MAP4K5, ANGPTL2, FGF1, NINL, NETO1, DMTF1, SEPTIN8, ACTN1, SNCAIP, MEGF6, ADAMTS2, HOXA3, ANKIB1

Column: MOL2-17-1356-s001.pdf-17-MMP2
Genes (40): SPIN1, CTNNB1, LIMK1, HMCN1, PLEKHA8, PLA2R1, POFUT4, TFAP2A, FOXK1, ERMN, AXL, PDGFRB, XPO1, LDB1, OPN3, SORCS2, PRRX1, ITGA5, COL5A3, EDIL3, PCDHGA7, SOCS5, VPS8, MARVELD1, DLG4, SLC5A3, SHOX2, MFGE8, LAMA4, AXIN2, GRIP1, CDC42EP3, N4BP1, FLCN, FZD6, LOX, NAV2, HHIP, FGD6, TNFRSF19

Column: MOL2-17-1356-s001.pdf-18-PHTF2
Genes (7): ATP2A3, SLC39A13, MRPL54, HOXB2, FBXO32, NRBP1, NOD2

Column: MOL2-17-1356-s001.pdf-19-GSE85916
Genes (28): KIF26B, NUAK1, CERCAM, NOX4, MFAP2, ADAMTS12, FGF1, KANK4, TNFAIP6, UNC5B, COL8A1, PPEF1, COL11A1, PTK7, BMP1, PLPP4, IGFL2, MMP14, EFEMP2, NKX3-2, SUGCT, SLC12A4, CCNJL, GPC1, PODNL1, ITGA11, MEIS3, LOXL2

Column: MOL2-17-1356-s001.pdf-20-PHLDA3
Genes (45): APCDD1L, MEX3A, RNF144A, LRRC17, EMILIN1, DLG4, OLFML2A, COL6A2, WDR86, ARMH4, C5orf46, FKBP9, P3H3, TRO, ATP10A, ARSI, SAMD14, COL5A3, TMEM132A, P3H4, RASGRF2, NTM, GJB2, ANTXR1, COL12A1, TRIO, MRC2, CMTM3, ADAM12, DCBLD1, SCARF2, COL8A2, GPR162, HOMER3, PXDN, ST6GAL2, COL5A2, SHOX2, LRRC15, LAMA4, BMP8A, SERPINH1, SSH1, FNTB, P3H1

Column: MOL2-17-1356-s001.pdf-21-MMP11
Genes (45): NOTCH3, NKD2, FGF11, PTPRD, CDH11, PDLIM7, EFS, CNIH3, ITGB5, CDH13, SPHK1, TGFB1I1, PTPDC1, PPFIBP1, CTHRC1, CHPF, C1QTNF3, COL1A1, CLEC11A, C1QTNF6, ANOS1, SLC39A13, HS3ST3A1, PLAU, DUOXA1, CCDC8, RAI14, SOX11, COL1A2, BTBD19, GLIS2, NRP2, SORCS2, PLXNA1, INPPL1, PRRX1, NXN, ARFGAP1, SH3PXD2A, SYDE1, ADAMTS7, SRPX2, SPOCD1, NLGN2, MAPK8IP3

Column: MOL2-17-1356-s001.pdf-22-DTX3
Genes (44): AHCYL2, AMD1, PTGER4, PRRX2, B4GALT7, SOD1, ALDH3A2, BRCC3, ACADM, HEY1, GSPT1, KLRB1, ZNF33A, RPS6KA3, APPL1, SUCLG2, PNRC2, ATP5PO, ISLR, CASP1, DENND6B, ZNF469, ABHD14B, ARHGEF3, FN1, KAT2B, IL6ST, RPS28, ATP5ME, FHOD3, PDE12, FSCN1, TRIR, RFX5, SFPQ, CD74, GP1BB, CMPK1, RPS6KA1, GIMAP4, ANAPC16, RCSD1, HNRNPA1, OMA1

Column: MOL2-17-1356-s001.pdf-23-RPL11
Genes (14): EPB41, ATPAF1, C6, RPL14, MAOA, TCAIM, LYN, MBNL3, GSTK1, HSDL2, IQGAP2, MID1IP1, OXNAD1, HIPK2
